Paper: PMC8863963
Source: Rummagene, which extracts columns of genes from supplementary tables. Genes are given as human symbols even where the study used another organism, and not in the table's order.

Column: Table1.DOCX-0-gene
Caption: Click here for additional data file
Genes (163): SPARCL1, TICAM1, DACT1, MAPK4, CALHM3, SFRP2, CRYAB, CPXM2, MYADM, IFNL3, NBEA, SGCE, PDLIM3, CAP2, PLIN4, CAVIN3, TUBB6, MXRA7, ARHGAP23, RTN4IP1, LETM1, AGTR1, LMO3, SYNM, FNDC4, TGFB3, LPP, SLC27A2, KCNMB1, CD160, SFXN2, SUGCT, THBS4, SLA2, MAP1B, SYNPO2, STX17, NUAK1, SVIL, CLEC12A, PRUNE2, CDH26, MYH11, TENT5B, MSRB3, CCNJ, COL4A2, SMARCAD1, RAB23, HSPA2, LTBP3, SORBS1, DEPP1, CEP128, PPP1R14A, SYNC, PTPRM, SMYD1, KCNIP3, ECRG4, FZD4, FRMD6, CST6, HSPB6, SELENOM, CHAF1A, AKAP14, SLC24A3, LEPR, FAM43B, TPM1, STX18, RBPMS2, ACTG2, TCEAL2, CST2, DKK3, PSMB10, PNCK, CHRNA3, TGFB2, FLOT1, PLCH1, SCLY, FEZ1, TPM2, LIMS2, POLA2, GLS2, ADGRL2, TRAF3, SRRM1, BARX1, LMOD1, VSTM2L, CISH, JAM3, SPIRE1, GRP, SEPSECS, HSPB2, CNN1, ITGB1, MYLK, C4B, CNOT6L, VCL, CCDC9B, DES, SCRG1, PATL1, SOD3, PLN, MYL9, LEPROT, COL18A1, SYT17, FHL1, ITGB5, CAV1, TGFB1I1, MGLL, KRT17, ABLIM3, CHST3, PPP1R3C, ISLR, AHNAK2, CHRDL2, IL21R, PI4K2B, PTPN22, CD38, KIR2DL4, DCANP1, SOX15, CSRP1, MAMDC2, CRABP2, CEP112, GREM1, DACT3, CRIP2, CBLN2, ZNF101, KCNS3, ZNF232, CALD1, KRT7, C1QTNF5, DPYSL3, WNT7B, LOXL4, NUP88, TMOD1, SAMD10, SCHIP1, ZCCHC24, TAGLN, HSPB7, KLK11, KLHL29, COL8A2

Column: Table2.DOCX-0-id
Caption: Click here for additional data file
Genes (324): COL8A1, COL10A1, C14orf132, COL15A1, KRT17, MYL9, FLNC, A4GALT, GPNMB, KANK2, RCN3, AXL, JAM3, KLK6, FNDC1, DACT3, MMP7, VASN, OLFML1, CASP1, CRIP2, FSTL1, HOXA5, PI16, HSPB8, CKMT1B, GJC2, ANGPTL2, IGFBP6, ANOS1, ADTRP, SYT11, LGALS1, PLSCR3, TSPAN9, LARP6, SUGCT, COL6A3, NR2F1, CBX6, CEMIP, CNTNAP1, RGMA, FXYD6, SYNDIG1, CACNB3, TGFB3, SMYD1, HOXB2, RAB34, RAB3IL1, MFGE8, PRICKLE2, EMILIN1, PLSCR4, CCDC9B, ALKAL1, RARRES2, ITGB5, CST6, LRRC32, HSPB6, SCRN1, NNMT, AHNAK2, TUBB3, NKX3-2, NCS1, C1R, TAGLN, DCBLD2, MFAP4, ARMCX2, BNC2, SPP1, EFEMP2, CAVIN3, PAM, GSDME, PON3, RTL8C, ITGA5, PGA5, LAYN, SLIT2, MXRA7, COL5A2, CLEC11A, ECM2, ITGA11, MXRA5, GP2, PNCK, SPARC, PPP1R14A, PCOLCE, CDH2, CUEDC1, DKK3, KRT7, MAMDC2, RAB32, SYNC, RIPOR1, FBXO32, FCER1A, ADAMTSL2, PRUNE2, IGFBP3, SPON1, CHST15, NXN, CLIP3, CTSG, BGN, CCN2, TCEAL3, RHOD, PRRX2, PDGFC, CNN1, CAP2, SGCE, CRYAB, GNG12, TUBB6, NCAPG, PGA3, ACTG2, SPARCL1, ATP4A, ZBTB20, GZMB, ACTN1, CRISPLD2, SFRP2, HSPB7, CCDC102A, LOX, ROR2, PDGFRL, GAS1, MGP, PODN, GLT8D2, THBS2, CAVIN1, MAP3K20, VIM, ANXA5, CD248, PALM, FERMT2, SULF1, PGA4, SMOC2, KIF15, CTHRC1, KLK7, EML1, C1S, LUM, FBLN2, CPXM2, PRKD1, CLDN1, LHFPL6, THBS4, FRMD6, CST1, KCNMB1, TPST1, COL16A1, ZSCAN18, COL6A2, MKX, ISM1, PROS1, LOXL4, TPM1, DPYSL3, LAMA5, NREP, RBPMS2, CALD1, MYB, PNMA2, RERG, ADGRG7, PPP1R3C, FBLN1, ARHGEF10, NOX4, FOXC1, MYADM, DES, CASQ2, EPDR1, PLIN4, MAFB, VCAN, LAMP5, COL1A2, S100A4, PRRX1, MPDZ, RAB31, CRABP2, CDH11, TNC, GREM1, MSLN, COL12A1, RARRES1, RNF150, OSR1, TCEAL2, GUCY1A1, GEM, GKN2, AEBP1, DKK1, MYLK, THBS1, OMD, TIMP3, NUAK1, SFRP1, PLAT, MMP11, PDLIM3, MN1, SOX18, KLK11, PALLD, COLEC12, SCRG1, SERPINE2, DCN, PHLDB1, C1QTNF5, SVEP1, TPM2, SYNM, OLR1, PBX3, COL5A1, SPOCK1, MFAP5, HEYL, C6orf58, RNF144A, CA12, GKN1, RASL12, ACTA2, MEDAG, FAP, BAG3, MYOF, RGS4, HES4, COL3A1, DIO2, PGM5, NDN, SFTA2, MRGPRF, CTSK, EFHD1, EPAS1, SH3PXD2A, HOPX, COMP, CXCL13, GFPT2, NKD2, LMOD1, CYBRD1, TIMP2, PMEPA1, MYH10, CAV2, TSHZ3, SERPINA3, HTRA1, PMP22, CACNA1H, REG3A, SERPINF1, STON1, PTGIS, IGFBP7, COL11A1, APOD, PDPN, GJA1, MOXD1, CAMK2N1, SCNN1A, FSCN1, MYH11, SNCA, POSTN, CAV1, CORIN, ECRG4, GRP, ZCCHC24, CHRDL2, SERPINE1, MUC20, DUSP1, SRPX, ARMCX1, COL1A1, TACSTD2, SHISA2, TGFB1I1, MSRB3, ANTXR1, EFEMP1, CCN1, SFRP4
